Source: Rummagene, which extracts columns of genes from supplementary tables. Genes are given as human symbols even where the study used another organism, and not in the table's order.

Genes (515): ACOX2, LTBP4, SEMA3E, ACY3, CRYL1, UBD, NAMPT, ANXA8L1, MDGA1, MYOM3, LY6K, LIMS2, BATF2, LCN2, F2, ZNF630, HPD, XYLT1, TP63, ADAMTS8, AMY1A, TJP3, GCNT1, LBH, PDE9A, CCL2, ST6GAL2, DACT2, PLEK2, MTURN, SLITRK6, DENND6B, RFTN1, PDGFB, HOXD11, DCBLD1, TENT5B, MAGIX, IFIH1, TOB1, TM4SF20, TANC2, TRAM1, SFRP4, ZNF365, PDE6G, CYS1, SIRPA, COL4A4, CCDC146, FAM149A, IFRD1, TRIM22, SERTAD4, PNPLA7, FAT3, BIRC7, TCAP, PTPRH, FBLN7, NEIL1, NEURL1B, DEGS2, HGSNAT, PSG8, PCDH1, RHCG, ZNF516, TGFB2, IL31RA, FLVCR2, SCG2, RBP1, C4BPA, EPS8L3, NMNAT3, FA2H, TCEA2, ASNS, SLC45A4, PROCA1, CDC42EP3, CEACAM6, CLDN4, PARP10, KCNF1, MST1, MMP2, TSPAN7, MFGE8, FGD4, CARD9, GABRQ, PODXL, DENND2B, ACTL8, ANKRD44, FBXW10, ZNF544, CDS1, NUTM2A, INSYN2B, TMEM150C, GRHL3, ABCC6, ICA1, OASL, GPC2, VCAN, CDH19, AGMO, HOGA1, OLFML3, PCBP3, RTN4RL2, VANGL2, AGTR1, HOXD10, AQP3, RNF112, PDZK1IP1, SORCS2, SCG5, ADSS1, DHRS2, PAX6, SCN9A, GCNA, CD38, P2RY2, EEPD1, LHX8, BMF, TNIK, NKAIN3, CRTAC1, DCST2, TCP11L2, ACKR3, FBXO15, TINCR, SEMA6B, LMF1, MACROD1, SALL1, TDO2, DPYD, RFXAP, ABI3BP, PSCA, CD274, VGLL3, A4GNT, PMEPA1, EDA, CCDC80, PREX1, CGN, FMNL1, SMIM10L2A, MFAP2, TMEM91, TMEM171, SCNN1B, CCL26, CAPS2, PIGZ, ADAM32, PSAT1, KIAA0040, FSTL1, GFRA1, COL4A3, CCBE1, CACNG6, FGFBP1, WNT5B, QPCT, CSF2RA, ALDH3B2, TGFB1I1, KIAA1549L, FIBCD1, CADM1, NCF2, EMB, ALOX5AP, RASGRP1, CCN4, FGG, CARMIL2, MAP6, GDF15, SLCO1B1, ADGRA2, FOSB, B4GALNT2, HECA, ADRB2, CTSL, FLT3LG, BEGAIN, INPP4B, PRR15, ZC3H6, EXD3, TGFBR1, IGFL1, CARD11, TSPAN2, AOC3, LFNG, PRSS27, LMO1, PIK3AP1, C1R, OCA2, PROC, PHYHIPL, TM6SF1, ARHGAP4, HLX, DCDC1, KRT5, AZU1, CDH2, CALB2, MAML2, GOLGA8N, CGB1, GABRD, FLRT2, PDE11A, CLDN9, TPPP3, GPR20, NIPSNAP3B, RHOV, PDLIM7, LYRM9, R3HDML, KLF7, MXD4, RBMS3, HHIP, SLC51B, PPP1R13L, IGFBP7, KLF9, AGR2, ZEB2, GOLGA8O, PSG5, DPEP1, PGM2L1, CIMAP1B, TIMP3, LRATD2, SERPINE1, PLSCR4, S100P, CCDC33, P4HA3, EPHB2, EIF4E3, SH2D5, NOXO1, GREM1, ITGB6, ANO9, KRT6A, ISG20, MATN2, IDUA, SLC16A4, SIRPG, RIPPLY3, KBTBD8, RND1, ANXA10, TP53I3, TPM1, ANXA8, FMN1, WNT3, ATP2A3, COL5A1, NUTM2D, SYNDIG1, CCN5, IL11, LSAMP, BMP8B, CGB8, NIPAL4, HSF2BP, UNC5CL, NATD1, SLC25A21, ITGB3, ARID5B, CYP24A1, SPOCD1, SYT6, RGS11, NGF, JPH2, CAMKV, TMEM47, MAP1LC3A, HSD17B6, NT5E, NOTCH3, ATP6V1B1, PDCD1LG2, GLIPR1, PRRG4, LBP, MYO1D, FGF2, SSPN, BAAT, GALNT9, EXOC3L2, CCN2, TCIM, NNT, MUC5B, PRR36, SGCA, TRPM6, SPDEF, DMBX1, UPP1, CPQ, EFNB3, ZNF185, P2RY1, CRTC1, TNFAIP6, TMSB15B, PKIB, NKAIN4, MYOCD, GLP2R, NID2, PLXNA3, SIRPB1, LTBP3, CATSPER1, KCNK5, JUNB, UNC13A, CACNG4, NAV1, CIDEC, NPBWR1, ADAM19, TAGLN, SCARA5, CCNG2, FGA, ARFGEF3, EBF4, FAM221A, TMEM190, LDLRAD4, C11orf91, LAT2, BICDL1, CPNE4, CORO2B, MT2A, FOXL1, MT1A, MOB3B, ZNF239, SPOCK3, TIPARP, SOX4, PLG, COL4A1, TMEM117, GBP3, ADAMTS7, DYSF, GPX2, ENHO, SPEG, KIF1A, FHOD3, SLPI, ABHD6, MSC, KLF2, DOCK2, FBXW10B, GNG4, MT1G, GBP2, GZMB, SAMD9L, CLYBL, HAPLN3, UACA, GLIPR2, DDC, ZNF233, SSC5D, CGB2, FOXS1, FURIN, KRT3, SLIT3, FGF11, LPAR5, MMP11, YPEL2, HMOX1, TACR1, CDH4, EVA1A, IGIP, FBXO32, PTPRN2, GPC6, BEAN1, CYP26B1, SLC25A27, NTF4, TNS1, PCED1B, HNF4A, BTN3A3, SPOCK1, ABLIM3, TGFBI, ATXN1, LOC728392, USH1C, ZCCHC24, ESAM, FCGBP, OPRL1, CEACAM5, KCNS3, IFFO1, CRLF1, PRRT2, INA, H6PD, AMIGO2, CFD, VGF, LTBP2, IL17D, VSTM2L, PTP4A3, SMAD7, WIPF1, EFNA2, SLC25A42, CFB, CTIF, SH3PXD2A, TMEM8B, COL4A2, SEMA7A, PSG4, RGS9, KSR2, PTPRE, ZNF853, SKIL, GALNT16, GLS, VTN, HOXD9, ITGA11, CAMK1D, INHBB, MOXD1, COL1A1, RSPH1, PDZK1, ADAMTS10, NECTIN4, IFITM3, AJM1, GALR2, LOXL4, FAM167B, CXCL8, PIK3IP1, NAV2, SYT13, APOD, MITF, SLC2A12, IL32, CHAC1, RAB37, EHF, CDKL3, SLN, EMID1, NRXN3, CSDC2, TOX, LRMDA, KLHL24, UPK3B, ZNF608, B3GALT4, PLCXD3
Column: NIHMS1611221-supplement-1611221_Sup_Tab_2.xlsx-3D_MMA_RNA-Seq_1_5_FC-gene
Caption: days. We found a dramatic transcriptional reprogramming induced by MMA (Extended Data Fig. 7d, **Supplementary Table 2**)

Genes (1116): GFRA1, TRABD2A, NPTX1, FOXO1, HSD17B6, AGMO, TBC1D16, CFB, SEL1L3, PCSK5, APOD, TBX3, CFAP206, ITGB2, ITPR2, PARP14, LMTK3, LMNTD2, CCDC146, DDIT4, ZNF239, ZC3H12A, HMGCLL1, C1orf116, C3orf80, DHCR24, KCNIP3, FRMD6, GATA3, PDE11A, KIF7, C3, FBXO15, ADAMTS8, SYNGR4, PCDHB5, HIVEP2, DNER, COL5A1, ABHD4, SLC43A1, LFNG, FNDC4, TMOD2, CADM1, ENC1, CYP4F12, SUSD3, FANK1, ADAMTS15, PTGES, PRKAA2, ATP1A3, SCN9A, TERT, FLRT1, FBLN2, DCAF16, AGR2, CTNNBIP1, PHYHIP, PLXNA3, NAV3, FOXC1, ADGRA2, SMIM43, ACKR3, SALL1, VSTM2L, ACOT4, SEPTIN8, CEBPB, CYP4F3, AAMDC, SFMBT2, MN1, CARD9, MYO1D, RNF43, KCNQ5, IGFBP7, FAM89A, ADAM19, ARHGAP33, VGLL3, GLCCI1, TENT5B, FARP1, FBLN5, SAMD9L, EEIG2, TNFAIP6, ERFE, IGSF9, TLR6, RGS2, PTGS1, NREP, SREBF1, SIRPG, SUSD2, ROR2, MMP2, PSD4, FAM50B, KLF17, TRAM1, IFIT1, POU6F1, FOXL1, CD38, ADAMTS7, SYNPO2, GTF2IRD2, PER2, H2AC20, SPX, TNNC1, H2BC12, GRHL3, MSI1, TLR1, COL16A1, G0S2, LOXL4, ZNF554, SECTM1, EGR1, SERPINI1, JUNB, IDUA, PIGP, OLAH, DTX3, NCKAP5, ADGRG2, NAMPT, GPR27, MAP6, FES, FGFBP1, CCL26, CA2, GIN1, MNMIP1, HLA-DMA, MILR1, HAS2, ADAMTS10, CCDC149, IFI27L1, SEPTIN4, MX1, ADAMTS16, MIA2, PCMTD1, ETS2, MYB, DNAH5, PSCA, CDH2, DRAM1, KLF7, GAB1, MTURN, TMEM47, EMID1, PIK3AP1, C1QTNF1, COCH, MAGIX, GBA1, ATP6V0B, TRIML2, EVA1A, APLP1, HSPA6, AGBL2, GALNT12, NKX2-8, SALL4, CHGA, CCDC159, MST1R, GPR161, MXD4, MT3, ZNF516, R3HDM2, ADD3, CYP2U1, KRT18, MCTP1, IL17D, CYP3A5, IL15, CAPS2, CLDN4, DDC, LIFR, VASH1, CTNNA2, TM6SF1, ABHD6, INHBB, EPB41L4B, KCNG1, KIF5A, IRAK1BP1, PMP22, IFI30, YBX2, ERBB3, KRT75, CEACAM6, PEAR1, MINAR1, DYSF, IL32, LBP, DLC1, ADRB2, CCDC184, CHP1, GLIPR2, MDK, ABLIM3, NKAIN3, ANKRD37, HOXD10, HSBP1L1, KRT84, PTP4A3, MEX3A, FERMT3, CLYBL, NMNAT3, FYN, MUC20, TRIM22, PTPRH, RIMS3, SLC4A2, JUP, VTN, CCDC33, CES1, CORO6, SLC22A1, PCDH1, KCNN4, STX11, AJM1, ACTL8, HAP1, FOXS1, FGF2, RHCG, KCNS3, LRRC8C, TACC2, GPX3, TNS1, PAX6, CDH1, GALR2, FN1, CORO2B, PLEK2, SOX21, MAML2, DNAJB5, CNTNAP3B, CDC42EP3, STEAP1B, CRLF1, NOTUM, LRIG1, SH3PXD2A, KLF4, CPQ, BEAN1, WNT3, TGFBR3, FSTL1, CSDC2, GOLGA8R, SLC4A4, P4HA3, HMOX1, EIF4E3, IGIP, RAB27A, CYP1A1, HHIPL2, DNAH17, TNFRSF19, ICA1L, HEXIM1, LTBP4, FAT3, ADAM12, ARHGAP31, CFD, LDLRAD4, DOCK11, FCMR, ARHGDIB, PARM1, XYLT1, PLEKHG4, BAAT, ICA1, LMO4, ROPN1L, NALF2, CLDN9, RHOF, QPRT, GPR20, CGB8, POGLUT3, DRD1, C5, COL4A3, MSC, TM4SF20, GK, ENHO, CYP4F11, PDGFB, CCDC87, FYB1, ALOXE3, TOX, GCNT2, NEXN, IDH2, GJA3, MIPOL1, LOC728392, PRODH, TRPC1, CACNG4, PRR22, ITGAM, S100P, SGCA, TCF4, RBP1, GIPR, FBXW10B, SCG2, SIRPA, EXOC3L4, BICDL1, KYNU, NGF, IFITM2, HDAC5, OPLAH, BMAL2, PTH1R, CLDN2, DACT1, CCL2, CA12, TIPARP, SPHK1, NINL, FBXO4, PRKAR2B, ZNF671, SLC4A7, ABCA3, STAT5A, UNC13A, CCM2L, IFITM1, FHOD3, FOXP1, HECA, NUDT8, MGAM, CRLF2, ATP6V1B1, TEX19, ITGB3, DCBLD1, CKMT1B, CRYL1, SFRP4, DISP2, PDLIM7, UPK3B, ADM2, EPAS1, NPC1, PELI1, STING1, BLVRB, SHANK3, SLC6A16, FCGBP, PRR15, PROCA1, CYP26B1, TFAP2C, HEXIM2, EBF1, IL15RA, BATF2, BMPR2, MEGF6, PCBP3, LBH, CTSL, PPARA, NOXO1, NEU1, HLX, RND1, LTBP2, LRRC3, TESC, SHISAL1, TSPAN5, AGTR1, TSPAN13, TSPAN2, B3GNT3, GPX2, TP53, FGFR4, TAGLN, COL4A6, IRF5, SCEL, CDK6, GSDME, KLF11, C4BPA, SLFNL1, ETNK2, ELK3, DEPP1, EFNA2, CSPG5, FAHD2B, TINCR, OLR1, EHD1, MAF, SLC7A5, RIBC1, TRPM6, RBMS3, SLC4A3, ADPRHL1, ALOX5AP, ZCCHC24, CARMIL2, ZBTB18, CCDC80, FHDC1, RBP4, TCN2, DENND1C, RBP7, PIK3IP1, SLN, FBXL16, PTBP3, CTSD, REEP2, PDCD1LG2, PALMD, CREB3L1, VSX1, VXN, WNT5B, CIMAP1B, SLC12A8, SLC2A3, ABCG2, KBTBD11, CDH23, SPRY1, KAZALD1, KRT3, ARHGAP4, MOXD1, JCAD, GPR37, VLDLR, DGKG, ST3GAL3, GCLC, FBXO2, BEGAIN, GABRA3, EBI3, SLPI, DNAAF9, SPOCK1, SNCB, PLEKHA7, LDLR, SIRPB1, MMP17, TPPP3, CNTNAP3, UBD, ANK2, PYGO1, TGFB1I1, NR5A2, GOLGA8T, ARHGDIG, SLITRK6, PDP1, TGFBI, FRMD4B, DUSP15, VSTM4, GLS, RAB39A, EEPD1, CACNA1D, DMBX1, VANGL2, JPH2, FAM53A, UACA, PDGFRL, NT5E, FLCN, FLVCR2, RASGRP1, CASTOR1, VCAN, AMDHD1, PSG5, RASGRP2, DDAH1, NAV2, ATOH8, PMEPA1, SLC7A7, RALGPS1, TNFSF9, APBB1IP, NAP1L2, MT1F, TRIM29, SPEG, RFTN1, ECE2, GPC2, SPDEF, PACS1, EGLN3, MUC5AC, LHPP, CGN, LRATD2, MACROD1, FLNC, NAV1, VAV3, EOMES, RNF212, KRT34, FLRT3, HIPK2, IFFO1, FHIT, ZNF704, PHOSPHO1, ELMO1, RFLNB, EFHB, PTK7, S100A3, ABI3BP, JPH3, CKMT1A, SBK2, KRT71, KANK4, B4GALNT2, STK33, SORL1, GRAPL, UPP1, EGF, VWA7, OXCT1, PTHLH, MMP28, ITGA11, GREM1, CCBE1, SMURF2, NEIL1, ZNF365, SARM1, PAM, PLG, FGG, ITPKA, GBP3, ACOX2, H2BC11, SPEF1, MMP15, TP53TG3B, NID2, H2BC5, FMN1, GLP2R, P2RX6, SUSD1, TCIM, LCN2, DSE, FTL, HPD, PPP1R14A, TIAM2, APOL6, SERPINB7, TMSB15B, IGFN1, PDIA2, SOX9, CYP24A1, STARD8, PRRT2, GALNT16, GALNT1, COL11A1, RAB26, NID1, APPL2, PTPN13, RASA4, IFI16, CHAC1, SHH, CXCL8, RAB3B, CFH, ZNF185, CGB1, BMP8B, SHC3, DCST2, ST8SIA4, ADSS1, PIGZ, ANXA8L1, DUSP4, CRTAC1, CSRP2, LSMEM1, R3HDML, TUBAL3, ANKS4B, ACSL4, GPC6, PPEF1, DNAJC30, SACK1A, OPRL1, TMEM156, FGF11, P2RY2, DHRS12, PTPRN, CCNJL, NUPR1, ABCA1, INPP4B, FLT3LG, CAMK2A, C5AR1, HOXD9, ABCC6, SLC2A12, RGS9, SCARA5, PHLDA1, TP53I3, APC2, CXCL5, IGFL2, ATXN1, RGS11, ANKRD50, COXFA4L3, CDK18, ANTXR2, KLF12, BEND7, SPARC, ANKEF1, SYP, CTSK, INSL4, PARD3B, P2RY1, CACNA2D1, EHF, NPC2, BTC, MTUS1, CCDC92, LMO1, PIP5KL1, BEX2, CARD11, DTX3L, CSF2RA, FCRLB, RTKN2, PPM1J, LAMA4, MT1X, ZBED2, SLIT3, HOGA1, CREG2, PAQR8, CYP4F2, PJVK, RETREG1, TLE6, TRIM47, H4C15, YPEL2, KIAA1549L, MYEOV, MED30, CHGB, SSPN, MYOM2, TRANK1, RASSF9, WIPF1, CDH4, CYP1B1, OSGIN1, BIN1, PLEKHH2, VCAM1, KCNK5, EPHB3, FAM149A, MYOCD, MATN2, NR0B1, LPAR5, ABCG1, SH2D5, RHBDL3, CARMIL3, INHBE, MT1G, KCNQ1, ADORA2B, SEMA3E, PPFIBP2, MUC5B, GREB1, INA, HHIP, GLIPR1, HLA-DMB, TSPAN7, HOXA11, LACTB2, TBXAS1, TMEM225B, TMEM151A, SMPDL3B, HTRA1, GBP1, EPHA5, LIN7A, TPM1, COL4A4, VGF, CD274, SHC2, DDX60, RASSF2, GDF15, NRIP3, AQP3, DCDC1, NIPAL4, RHOV, TOB1, CCNYL1, CCN2, CPS1, C3orf52, GPC1, SLC52A3, PSG4, TNRC6C, CCDC88B, CAND2, NKAIN4, CCDC198, CPLX2, COL4A5, HGSNAT, CEND1, UCP2, PAX7, PCSK9, ENTPD6, CCN5, LAMA3, C1R, MDGA1, SYT6, SERPINE1, COL4A2, MYL5, GLUL, SLC6A15, CCN1, BTNL9, THBD, NPBWR1, FGGY, FBXW10, CD14, FOXO6, ARRB1, MT1A, ARHGAP27, DPYSL3, GNG4, SLC45A1, SLC4A11, SLC2A14, HAPLN3, KRT6A, MAP3K7CL, ADM, SAMD14, DPYD, CGNL1, DEPDC7, CLTRN, TCF7L1, HOXC11, SPOCD1, DACT2, C19orf73, TRO, FLRT2, PLCG2, TMEM98, L1CAM, PHC1, PDE9A, COL22A1, SH2B2, GOLT1A, UAP1L1, CLU, SKIL, SLC12A2, DNAAF3, SEMA6B, LSR, COL1A1, RPS6KA5, DPEP1, HOXA3, TMEM44, TJP3, GJB2, CPNE4, NNT, AVPI1, PTGER2, GLRB, PODXL, TP63, RAB10, UNC5CL, DEMA1, ALPK2, IL17RD, KCNF1, MTSS1, CYS1, STK32A, ULK2, GKN1, NXNL2, DHRS2, C12orf60, SACS, ARHGEF25, LAT2, GPR137B, PDE10A, PKIB, TNS2, NEURL3, SCD, NPAS1, FBXO32, ANXA8, CCND3, NEURL1B, SYT13, CCL5, CACNG6, CPN1, TTBK2, FBLN7, GPCPD1, RAB37, SEMA7A, FGA, MT1M, SOX4, PGM2L1, PDE6G, FGF5, BCL2A1, NIPAL2, SOX2, GPR176, SQSTM1, COL26A1, AHR, CXADR, ITGA4, PPP2R3A, RASA4B, GKN2, SIM2, NSUN7, TGFBR1, AMDHD2, FMNL1, MOB3B, CLIC4, ME3, SLC22A17, TRIM67, TIMP3, CGB2, CDA, ITGB6, STK38L, RAB3IL1, TMEM117, PRR5L, LARGE1, NTS, INSYN2B, KRT8, BMF, ZNF233, RARB, AUTS2, SUCNR1, NHERF2, QPCT, TRIM31, NCF2, B3GNT7, PLCH2, TUBA8, CHML, SLC22A3, DOCK2, ZNF853, PLCXD3, MFGE8, RNF112, CHRDL2, KRT222, TMEM145, TXNDC16, C5AR2, PRRG4, SYNDIG1, ANKRD33B, TCEA2, FA2H, ACP6, OASL, RIPPLY3, TMEM139, TMEM150C, EBF4, PROCR, RBM20, ST6GALNAC3, SULT1A2, GAL, ARSI, PXDC1, VASN, EMB, LRRCC1, ANKDD1A, IGFL1, SLC45A4, STAT5B, ITGA10, PPFIA3, OLFML3, IL1R2, UNC13D, C12orf75, ACBD7, PDZK1IP1, NFKB2, DDX60L, SLC51B, CRYAB, ISG20, AZU1, LIMS2, MST1, VIPR1, ALDH5A1, DOP1B, RNF182, ZFP36L1, PDE1A, THAP8, NTRK3, INHA, PARP10, MAPK8IP2, HOXD11, HOXB8, ZC3H6, CCDC136, PRSS27, CAMK1D, LIPH, HOXC8, LTBP3, CCR7, FKBP7, ABAT, RSPH14, LMF1, EXD3, LRRIQ3, CP, LRMDA, IFITM3, GTF2IRD2B, RTN4RL2, NT5M, LY6K, HOXA2, TRIB3, GALNT9, SLCO1B1, RBFOX3, NOTCH3, RGS9BP, ANXA10, GALNT5, TMEM91, SNAI2, MT2A, ARX, RASGEF1A, RAB33A, PTPRE, TC2N, KRT4, MYOM3, GAS6, PPP1R13L, ESAM, CREB3L2, LAD1, RBPMS2, TSSK6, SYBU, KIF17, H6PD, MARCHF4, ATP2A3, FOXF2, SCG5, RNF157, ARID5B, GPLD1, LRRC75B, MAMSTR, TMEM171, ZNF713, ASIC2, SEC16B, CTRL, C19orf81, FURIN
Column: NIHMS1611221-supplement-1611221_Sup_Tab_2.xlsx-10D_RNA-seq_1_5_FC-gene
Caption: days. We found a dramatic transcriptional reprogramming induced by MMA (Extended Data Fig. 7d, **Supplementary Table 2**)

Genes (194): CORO2B, MXD4, FNDC4, TBC1D16, MEGF6, TMSB15B, IL17RD, GDF15, RIMS3, INA, DHRS2, ETNK2, ITPKA, KCNK5, PTGS1, GNG4, C1QTNF1, RBP1, FLVCR2, SLITRK6, PCDHA9, SEL1L3, FYN, IGSF9, KLF12, FLRT3, CDC42EP3, TP53I3, IL15RA, ANTXR2, ERV3-1, MT1F, SMURF2, SIRPA, EMB, CCBE1, ISG20, RNF182, CREG2, PODXL, PTGER2, PHC1, STK38L, GSDME, CXADR, ECE2, TRIM22, NUPR1, RAB26, PHLDA1, FMNL1, ARSI, TINCR, COL1A1, BMPR2, MFGE8, LMO4, RFTN1, ADAM19, SPOCK1, EHF, NINL, JPH2, LACTB2, APPL2, BLVRB, NUDT8, CRYL1, DUSP4, S100A3, CTSL, ABCG2, LTBP2, TMEM171, P2RY2, CORO6, STING1, SEMA6B, GLIPR2, FANK1, FN1, CHAC1, TRIB3, EPAS1, FSTL1, GPR161, SERPINI1, CA2, XYLT1, KCNIP3, FTL, ZNF516, PRRG4, CD14, MEX3A, CDH2, IFI30, MTURN, TAGLN, MARCHF4, DNAJB5, CA12, FARP1, CADM1, HMOX1, MT2A, PRR15, EGLN3, CCNJL, HGSNAT, TENT5B, CD274, TMEM44, OXCT1, DEPP1, MDK, H6PD, KCNG1, TMEM98, IFIT1, UPP1, MST1R, PMEPA1, RGS2, LFNG, SCG5, MMP28, MN1, TCN2, ABAT, NIPAL4, ABCA1, ACBD7, CNTNAP3, FGFBP1, RAB3B, G0S2, ADAMTS7, FLNC, BMF, FRMD6, NREP, CLIC4, FGF5, COL4A2, GALNT5, NT5E, PDGFB, ATXN1, JUP, CCDC92, PROCR, B3GNT3, SCEL, PTGES, PLXNA3, MMP2, IL32, FBXO32, MMP15, IDH2, NEURL1B, ZFP36L1, ENC1, MNMIP1, TGFB1I1, VCAN, PGM2L1, BIN1, UGT1A1, KRT75, BEX2, PELI1, GPC2, MED30, DLC1, ABCG1, AAMDC, KLF7, ARHGEF25, DOCK11, CCDC80, FXYD6, TMEM139, SQSTM1, FAM89A, VANGL2, ZNF713, KIF17, ADM2, LBH, DTX3, SEMA7A, GCLC
Column: NIHMS1611221-supplement-1611221_Sup_Tab_2.xlsx-Overlapping_genes-Gene
Caption: days. We found a dramatic transcriptional reprogramming induced by MMA (Extended Data Fig. 7d, **Supplementary Table 2**)

Paper: PMC7785256
